Paper: PMC13508867
Source: Rummagene, which extracts columns of genes from supplementary tables. Genes are given as human symbols even where the study used another organism, and not in the table's order.

Column: v1.xml-Table_1-Gene_Name
Genes (12): FTH1 FTL ACSL4 GAPDH GPX4 SLC11A2 SLC40A1 NOX4 TFRC NFKB1 SLC39A8 SLC7A11
